Paper: PMC8003229
Source: Rummagene, which extracts columns of genes from supplementary tables. Genes are given as human symbols even where the study used another organism, and not in the table's order.

Column: biomolecules-11-00455.nxml--Name
Caption: mechanisms directing the dichotomy in cellular localization of KATs have not been fully investigated. **Table 2**  Tissue distribution and cancer specificity of KATsKAT1KAT2AKAT2BKAT3AKAT3BKAT4KAT5KAT6AKAT6BKAT7KAT8KAT9KAT13AKAT13BKAT13D
Genes (13): CLOCK, CREBBP, ELP3, EP300, KAT2A, KAT2B, KAT5, KAT6A, KAT6B, KAT7, KAT8, NCOA1, NCOA3

Column: biomolecules-11-00455.nxml--Generic
Genes (16): CLOCK, ELP3, EP300, GTF3C4, HAT1, KAT2A, KAT2B, KAT5, KAT6A, KAT6B, KAT7, KAT8, NCOA1, NCOA2, NCOA3, TAF1
